Source: Rummagene, which extracts columns of genes from supplementary tables. Genes are given as human symbols even where the study used another organism, and not in the table's order.

Genes (1521): AASDH, ABCA7, ABCB8, ABCC4, ABCC6, ABCG2, ABHD14B, ACACB, ACADS, ACADSB, ACBD3, ACBD4, ACCS, ACLY, ACOX2, ACOX3, ACSS2, ACSS3, ACTB, ACTG1, ACTN1, ADAM12, ADAM19, ADAM22, ADAM33, ADAMTS1, ADAMTS10, ADAMTS16, ADAMTS6, ADAMTSL4, ADCY7, ADGRG1, ADHFE1, ADIPOR1, AEBP1, AGBL3, AGFG2, AGPS, AHNAK, AIG1, AK5, AK8, AKAP1, AKAP7, AKR1B1, AKR1C1, AKT3, ALDH18A1, ALDH1A1, ALDH1A3, ALDH1L2, ALDH2, ALDH3A2, ALDH3B1, ALDH6A1, ALG14, ALPK1, ALPK2, ALYREF, AMDHD2, AMIGO1, AMIGO2, AMMECR1L, AMOT, AMT, AMY2B, AMZ1, ANAPC15, ANK1, ANKEF1, ANKH, ANKHD1-EIF4EBP3, ANKLE2, ANKRD1, ANKRD11, ANKRD13B, ANKRD29, ANKRD33B, ANKRD52, ANKS6, ANO6, ANXA5, AOX1, AP2M1, AP4B1, AP4E1, APAF1, APBB2, APCDD1L, APOBEC3C, APOE, APOL3, ARCN1, AREG, AREL1, ARF1, ARF4, ARFGAP1, ARFGAP3, ARHGAP28, ARHGAP29, ARHGAP31, ARHGAP32, ARHGAP6, ARHGEF26, ARHGEF3, ARK2N, ARL4D, ARL5A, ARPC5, ARRB2, ARRDC3, ARSI, AS3MT, ASB13, ASCC2, ASL, ASPHD2, ATF3, ATG13, ATG2A, ATOSB, ATP10A, ATP13A2, ATP13A3, ATP2A2, ATP6V1G1, ATP8A1, ATPAF1, ATXN1, AUH, AVPI1, B3GALT6, B4GALT3, B4GALT7, B4GAT1, BACC1, BAIAP2L1, BASP1, BBOF1, BBS1, BBS2, BCAM, BCAP29, BCAT1, BCHE, BCL2, BCOR, BET1, BET1L, BGN, BHLHE40, BIN1, BIVM, BLOC1S2, BLOC1S3, BLZF1, BMP1, BMP4, BMP6, BMPER, BMS1, BOLA2B, BORCS7, BPGM, BPNT2, BTBD19, BTD, BTN3A2, C11orf24, C11orf96, C12orf57, C17orf107, C1QTNF3, C1R, C1RL, C1orf122, C1orf198, C2, C2CD5, C3orf52, C3orf62, C6orf62, C8orf58, C8orf88, CA11, CA12, CALCRL, CALD1, CALHM5, CALR, CALU, CAMK1D, CAMK2D, CAMKMT, CAP2, CAPN3, CAPZB, CARD16, CARD6, CARHSP1, CASP1, CASP10, CASP4, CASS4, CAT, CAV1, CBFB, CBX4, CBX7, CCDC14, CCDC144A, CCDC167, CCDC169, CCDC30, CCDC69, CCDC71L, CCDC80, CCDC85C, CCDC9, CCDC9B, CCIN, CCN2, CCN3, CCPG1, CCZ1, CDC14B, CDC42EP3, CDC42EP4, CDC42SE1, CDH11, CDH2, CDK14, CDK20, CDK2AP1, CDK2AP2, CDK6, CDKN1C, CDKN2A, CDKN2B, CDR2L, CDYL2, CEBPG, CELF2, CENPN, CEP250, CEP68, CEP70, CERCAM, CERS4, CFAP69, CFAP70, CFB, CFL1, CGNL1, CHAC1, CHIC2, CHPF, CHPF2, CHST6, CHSY1, CHSY3, CILP, CISH, CITED2, CKAP4, CKLF, CLBA1, CLDN11, CLIC3, CLMB, CLPB, CLTCL1, CLYBL, CMBL, CMYA5, CNKSR3, CNN1, CNN2, CNPY2, CNTNAP1, COG3, COG6, COL10A1, COL11A1, COL14A1, COL16A1, COL1A1, COL1A2, COL4A1, COL4A2, COL4A6, COL5A1, COL5A2, COL7A1, COPB1, COPG1, COPZ2, COQ8A, COX15, CPA4, CPED1, CRAT, CREB3, CREB3L2, CRELD2, CRIP2, CRLF1, CRYL1, CSGALNACT2, CSRNP1, CTDSPL, CTHRC1, CTSO, CXCL16, CXXC5, CYB561D2, CYB5A, CYB5D2, CYP27A1, CYP2U1, D2HGDH, DACT1, DACT3, DAD1, DAPK1, DAPK3, DBP, DCBLD1, DCLK2, DCXR, DDA1, DDIT4, DENND1A, DENND2A, DENND3, DENND4C, DENND6B, DEPTOR, DERL1, DERL2, DGCR8, DGKI, DHX58, DIP2B, DIRAS3, DIS3L, DLC1, DMKN, DNAH1, DNAH7, DNAJB11, DNAJB4, DNAJB5, DNAJB9, DNAJC10, DNAJC12, DNAJC24, DNAJC3, DNAL1, DNALI1, DNLZ, DOCK10, DOCK11, DOCK2, DORIP1, DPP4, DPY19L1, DPYD, DPYSL3, DSE, DSP, DSTN, DTNB, DTNBP1, DTX3L, DUSP1, DUSP12, DYNC1LI2, DYNC2LI1, DYNLT3, DYRK2, DZIP1L, DZIP3, E2F7, ECE2, ECH1, ECHDC2, ECI2, EDEM1, EDEM3, EDIL3, EDN1, EFHB, EFR3B, EIF2AK3, EIF4E2, EIF4E3, EIF4EBP1, ELAPOR1, ELL3, EMP1, ENAH, ENG, ENTPD7, EOGT, EOLA2, EPB41L5, EPHB2, EPHB6, EPHX2, EPSTI1, ERCC8, ERLEC1, ERMP1, ETV5, ETV6, EVA1C, EVL, EXD3, EXT2, EZH1, F3, FADS1, FAH, FAM110B, FAM111A, FAM114A1, FAM117A, FAM131A, FAM149A, FAM168A, FAM177A1, FAM20A, FAP, FAXDC2, FBLIM1, FBN1, FBXL14, FBXO32, FBXO45, FBXO6, FCF1, FERMT2, FGF1, FGF11, FGFRL1, FGGY, FGL2, FHIT, FHL1, FHL3, FIBCD1, FILIP1L, FKBP10, FKBP11, FKBP14, FLCN, FLNA, FLNC, FLOT2, FLVCR2, FMNL3, FMO5, FN3KRP, FNDC3B, FOXC2, FOXD1, FOXK1, FOXP1, FOXP4, FOXRED2, FOXS1, FRMPD4, FSTL1, FSTL3, FTSJ1, FURIN, FUT4, FUZ, FYCO1, FZD4, FZD5, FZD8, GADD45B, GALM, GALNT10, GALNT12, GALNT2, GAS1, GAS2L3, GBP1, GBP2, GDF5, GDF6, GDI1, GFPT1, GFUS, GGCX, GGT7, GLI1, GLI2, GLIPR1, GLIPR2, GLRX, GLT8D2, GLUD2, GMIP, GMPPA, GMPPB, GMPR, GNAS, GNB4, GNG5, GNPDA1, GNPNAT1, GNS, GOLGA2, GOLGA3, GOLGA5, GOLIM4, GOLT1B, GOPC, GORASP2, GOSR2, GPAT3, GPNMB, GPR157, GPR180, GPRC5A, GPRC5B, GPT2, GPX3, GPX7, GRB10, GRIA3, GSAP, GSTK1, GSTM4, GUCY1B1, GULP1, GXYLT2, GYPC, GZF1, H3-3B, H6PD, HAAO, HAGHL, HAPSTR1, HBEGF, HCFC1R1, HDAC10, HDGFL3, HDLBP, HECTD2, HERC5, HERC6, HERPUD1, HES1, HES6, HEXD, HHEX, HIC1, HIP1, HIVEP1, HMCES, HMGB2, HMGCL, HMGN3, HMGXB3, HNRNPAB, HOOK3, HOXB3, HPS3, HRAS, HS1BP3, HS3ST3A1, HS6ST1, HSBP1L1, HSDL2, HSP90B1, HSPA13, HSPA5, HSPB1, HYKK, HYOU1, ICA1L, IDUA, IER3, IFFO2, IFI16, IFIH1, IFIT1, IFIT2, IFIT3, IFITM1, IFITM10, IFT140, IFT20, IFT38, IGF2BP1, IGFBP3, IGFBP4, IKBIP, IKBKB, IKZF2, IL11, IL18BP, IL21R, IL4R, IL6, IL6R, IMPA2, IMPDH1, INHBA, INPP1, INPPL1, INTS6, IQCC, IQCK, IQUB, IRAK1BP1, IRAK3, IRF2, ISCU, ISYNA1, ITGA1, ITGA11, ITGA5, ITGAE, ITGAV, ITGB1, ITGB3, ITGB5, ITGB8, ITIH5, ITPRIPL1, ITPRIPL2, IVNS1ABP, JADE2, JMJD6, JMJD7-PLA2G4B, JUNB, KANK4, KAT2B, KATNAL1, KATNAL2, KAZN, KBTBD3, KCNAB2, KCNB1, KCNK6, KCTD11, KCTD15, KCTD3, KCTD5, KDELR2, KDELR3, KDM7A, KIAA1671, KIF26B, KIF5B, KITLG, KLC1, KLF10, KLF15, KLF7, KLHL13, KLHL17, KLHL21, KLHL28, KLHL36, KLHL4, KRT19, KRT7, LACC1, LAMA3, LAMA4, LAMA5, LANCL1, LAPTM4A, LBH, LCAT, LCNL1, LDLRAD4, LEMD3, LEPR, LEPROTL1, LETM2, LETMD1, LGALS3, LGMN, LIF, LIG3, LIMK1, LIMK2, LIN7B, LIPC, LIPG, LMAN1, LMCD1, LMO4, LOC102724428, LOX, LOXL2, LPIN1, LPIN3, LRP11, LRRC20, LRRC56, LRRC59, LRRC8A, LRRCC1, LRRK2, LSAMP, LSM11, LTBP1, LTBP2, LY6E, LY75, LY75-CD302, LYRM9, MACROD1, MAGED4, MAGEH1, MAGI2, MAGOHB, MAGT1, MAMDC2, MANF, MANSC1, MAOA, MAP2K6, MAP3K1, MAP3K10, MAP3K12, MAP3K2, MAP3K5, MAP7D1, MAP7D3, MAPKAPK3, MAPRE2, MARCHF9, MATN3, MBNL3, MBOAT1, MBP, MCCC1, MCM2, MCTP1, MCUB, MDFI, MED8, METTL4, MEX3B, MEX3C, MFAP2, MFAP3, MFAP3L, MFHAS1, MFSD1, MFSD12, MGST1, MGST3, MIDEAS, MILR1, MINAR1, MINDY1, MITF, MLLT11, MLLT6, MLXIP, MLYCD, MME, MMP15, MOCS1, MOGS, MON1A, MORF4L2, MPHOSPH10, MPP1, MRC2, MRPL17, MRPL34, MRPL52, MRTFA, MSC, MSH5, MSI2, MSN, MSRB3, MST1, MSTO1, MT1E, MTARC1, MTARC2, MTCH1, MTERF2, MTHFD1L, MTHFD2, MTHFR, MTMR9, MTUS1, MX1, MXRA5, MYADM, MYCBP, MYDGF, MYH9, MYL6, MYL9, MYO15B, MYO18A, MYO9B, MYORG, N4BP2L1, N4BP3, NABP1, NAGK, NAP1L3, NAPEPLD, NAPRT, NBEA, NCS1, NDEL1, NDST1, NEDD4L, NEDD9, NEGR1, NEIL1, NEK7, NEK8, NEMP2, NEO1, NFE2L3, NFIB, NHSL1, NID2, NIPSNAP3A, NLGN1, NME1-NME2, NME5, NMRAL1, NNT, NOCT, NOL4L, NOTCH1, NOVA1, NOX4, NPEPPS, NPTN, NR1H3, NR2F2, NRBF2, NRIP1, NRIP3, NT5DC2, NT5DC3, NTHL1, NTM, NUAK1, NUCB2, NUDT14, NUS1, NXPH4, OBSCN, OLFM2, OMA1, ORMDL3, OSBP2, OSBPL9, OSR1, OST4, OSTC, P3H1, P3H4, P4HA1, P4HA2, P4HA3, P4HB, PAIP2B, PALLD, PANK1, PANX1, PAPLN, PAQR5, PARD3, PARP10, PARP14, PARP4, PARP9, PATJ, PCCA, PCK2, PCYT2, PDE1A, PDE3B, PDE7B, PDGFA, PDIA3, PDIA4, PDIA5, PDIA6, PDK4, PDLIM3, PDLIM4, PDLIM5, PDLIM7, PDP2, PDXDC1, PDZD2, PDZD8, PEA15, PECR, PEDS1, PEG10, PELO, PEX11A, PEX13, PFDN2, PFKM, PFKP, PGAM1, PGAP2, PGBD1, PGBD5, PGK1, PGM2L1, PGM3, PGPEP1, PGRMC2, PHLDA1, PHLDA2, PHLDB1, PHLPP1, PHTF2, PHYHD1, PICALM, PIK3C2B, PIK3R1, PIM2, PIM3, PIR, PITRM1, PITX2, PKN3, PLAAT4, PLAGL1, PLAUR, PLCB1, PLCB3, PLCD4, PLD1, PLEK2, PLEKHA4, PLEKHA5, PLEKHA6, PLEKHG3, PLEKHG4, PLEKHM3, PLIN2, PLK3, PLOD1, PLOD2, PLOD3, PLP2, PLPP2, PLPP3, PLPPR2, PLS3, PLXDC2, PLXNA3, PLXNB1, PLXNB2, PLXNC1, PM20D2, PMEPA1, PNP, PNPLA4, PODNL1, POFUT1, POFUT2, POLN, POLR3D, POR, PPCS, PPFIA1, PPFIBP2, PPIB, PPL, PPP1R13L, PPP1R14B, PPP1R2, PRADC1, PRAF2, PRAG1, PRDX1, PRDX4, PRELID3A, PREX1, PRKAB2, PRKAR1B, PRKAR2B, PRKCA, PRKN, PROS1, PRPS1, PRR5, PRR5L, PRRC1, PRXL2A, PSMA1, PSMB1, PSMB8, PSMB9, PSMC1, PSMC3, PSMD1, PSMD11, PSMD14, PSMD2, PTBP3, PTGDS, PTGER2, PTGR1, PTGR2, PTGS2, PTK2B, PTK7, PTMS, PTP4A3, PTPRE, PTPRN, PURG, PXDC1, PXDN, PYCR1, QPCT, RAB11FIP4, RAB1A, RAB27B, RAB29, RAB32, RAB38, RAB3IL1, RAB40B, RAB7B, RAB8B, RAB9A, RAB9B, RABAC1, RAD9A, RAI14, RALGAPA2, RALGPS1, RAPGEF3, RBM24, RBM43, RBM47, RCAN2, RCBTB1, RCCD1, RCL1, RCN3, RDH5, REC8, REEP4, RERE, RESF1, REST, REXO2, RFLNB, RGN, RGPD6, RIC1, RILP, RIN1, RINT1, RIPOR3, RNASEH1, RNF121, RNF125, RNF130, RNF19B, RNF213, RNF215, RNLS, RNPC3, ROS1, RP9, RPGR, RPN1, RPN2, RPS6KA5, RPS6KC1, RRAD, RRBP1, RSPH3, RSU1, RTCA, RTEL1, RTKN2, RTP4, RUFY3, RUNX1, S100A11, S1PR1, SAMD11, SAMHD1, SASH1, SAV1, SCAI, SCD, SCD5, SCML2, SCN1B, SCNN1D, SCX, SCYL1, SDC1, SDC2, SDC4, SDE2, SDF2L1, SDHA, SDK1, SEC11C, SEC13, SEC14L2, SEC23A, SEC24A, SEC24D, SEC31A, SEC61A1, SEC61B, SEC61G, SECTM1, SEL1L, SELENOF, SELENOK, SELENOM, SELENOP, SELENOS, SEMA3A, SEMA3B, SEMA4A, SEMA4D, SEMA4G, SEMA6D, SEMA7A, SENP5, SENP8, SERP1, SERPINE1, SERPINE2, SERPING1, SERPINH1, SERTAD1, SERTAD3, SESTD1, SETDB2, SGPL1, SGSH, SH3D19, SH3GLB2, SH3PXD2A, SHANK2, SHISA3, SHMT1, SHMT2, SHROOM4, SIAE, SIAH2, SIK1, SIRPA, SIX1, SKIL, SLC10A3, SLC10A7, SLC12A4, SLC12A6, SLC12A7, SLC13A3, SLC16A14, SLC16A3, SLC16A5, SLC17A9, SLC18B1, SLC19A2, SLC22A17, SLC22A5, SLC25A27, SLC25A29, SLC25A30, SLC25A35, SLC25A40, SLC26A11, SLC26A2, SLC27A3, SLC27A5, SLC2A1, SLC2A13, SLC2A9, SLC30A7, SLC33A1, SLC35B1, SLC35E1, SLC37A1, SLC38A5, SLC38A6, SLC39A14, SLC39A8, SLC43A3, SLC45A1, SLC46A3, SLC4A2, SLC4A7, SLC52A2, SLC67A1, SLC6A6, SLC6A9, SLC7A2, SLC7A6, SMAD3, SMAD7, SMC5, SMCO4, SMIM10, SMIM10L1, SMIM13, SMIM3, SMURF1, SNAI1, SNAP23, SNF8, SNRPB, SNTB1, SNX2, SNX25, SNX29, SOD3, SORCS2, SOS2, SP110, SPARC, SPATA13, SPATA20, SPECC1, SPHK1, SPOCD1, SPOCK1, SPR, SPRY1, SPSB1, SPTLC3, SQLE, SQOR, SRA1, SRGAP3, SRPRA, SRPRB, SRRD, SS18, SSBP2, SSH2, SSH3, SSR1, SSR2, SSR4, ST3GAL2, STAM2, STAMBPL1, STARD4, STAT5A, STK32B, STK38L, STOM, STRBP, STT3A, STT3B, STX3, SULT1A1, SUN2, SUOX, SURF4, SUSD6, SWI5, SYNE1, SYNE2, SYNJ2, SYTL3, SYTL5, SYVN1, TAGLN, TALDO1, TANC1, TARS1, TAX1BP3, TBC1D10A, TBC1D5, TBC1D8, TBL1X, TBL2, TBPL1, TBX18, TCEA3, TCN2, TDG, TDRP, TENM3, TENT5A, TES, TET2, TET3, TFDP2, TFG, TFPI, TG, TGFB1, TGFB1I1, TGFB2, TGFBI, TGFBR1, TGFBR2, TGFBR3, THBS1, THEM6, THNSL2, THRB, THSD1, THSD7A, TIGD2, TIMP1, TJP2, TLE1, TLR3, TM4SF1, TM7SF2, TM9SF2, TM9SF3, TMC7, TMCO4, TMCO6, TMED10, TMED2, TMED3, TMED7, TMED9, TMEM106A, TMEM116, TMEM140, TMEM143, TMEM144, TMEM165, TMEM167A, TMEM181, TMEM192, TMEM208, TMEM214, TMEM263, TMEM268, TMEM37, TMEM38A, TMEM39A, TMEM41B, TMEM53, TMEM65, TMEM86A, TMEM8B, TMF1, TMT1A, TMTC1, TMTC2, TNC, TNFAIP2, TNFAIP6, TNFRSF10D, TNFRSF12A, TNFRSF14, TNFSF10, TNS1, TOB1, TOP1MT, TOP6BL, TPM1, TPM2, TPM4, TRAPPC10, TRAPPC6A, TRAPPC9, TRIB1, TRIM14, TRIM22, TRIM25, TRIM38, TRIM45, TRIM69, TRIO, TRIP6, TRNP1, TRPC4AP, TSPAN13, TSPAN2, TSPAN4, TTC12, TTC28, TTC3, TTC39B, TTC39C, TUB, TUBB3, TUBB6, TUFT1, TUT7, TXNDC16, TXNDC5, TXNIP, TXNRD1, TYSND1, UAP1, UBA6, UBA7, UBE2F, UBE2J1, UBE2L6, UBE2S, UBL3, UBP1, UBXN11, UCN2, UFD1, UFM1, UGDH, UGGT1, UGGT2, UGP2, ULBP2, UNC5B, UNKL, USP46, USPL1, UTRN, VASN, VASP, VCAM1, VCP, VDR, VEGFA, VKORC1, VMP1, VOPP1, VPS13C, VSIR, VWA1, VWA5A, VWA8, WASHC2C, WDFY3, WDR27, WDR31, WDR41, WHAMM, WHRN, WIPI1, WNT2B, WNT5A, WNT5B, WNT9A, WSB2, XBP1, XIAP, XPA, XPC, XPNPEP1, XPOT, XRCC4, XYLT1, YIF1A, YIF1B, YIPF2, YIPF5, YKT6, YRDC, ZBED3, ZBED4, ZC3H12A, ZDHHC16, ZDHHC18, ZDHHC23, ZEB1, ZFAND2A, ZFHX4, ZFP36L2, ZFP69B, ZFPM2, ZNF138, ZNF275, ZNF281, ZNF33B, ZNF35, ZNF362, ZNF365, ZNF396, ZNF443, ZNF493, ZNF507, ZNF546, ZNF589, ZNF610, ZNF678, ZNF699, ZNF70, ZNF799, ZNF805, ZNF827, ZNF83, ZNF841, ZNF883, ZNG1C, ZSWIM4, ZYX
Column: mmc2.xlsx-Table_S1C-Supplemental_Table_S1C_List_of_1_603_genes_regulated_by_TGFβ_in_all_four_primary_cell_types_at_24_hr
Caption: types that met the ±1.2-fold change and false discovery rate (FDR) <0.1 selection criteria (**Table S1A–C**)  Table S1. RNA-Seq Data for Human Primary Cells and Rodent Fibrosis Models, Related to Figures 1, 2, and 3

Genes (1520): AASDH, ABCA7, ABCB8, ABCC4, ABCC6, ABCG2, ABHD14B, ACACB, ACADS, ACADSB, ACBD3, ACBD4, ACCS, ACLY, ACOX2, ACOX3, ACSS2, ACSS3, ACTB, ACTG1, ACTN1, ADAM12, ADAM19, ADAM22, ADAM33, ADAMTS1, ADAMTS10, ADAMTS16, ADAMTS6, ADAMTSL4, ADCY7, ADGRG1, ADHFE1, ADIPOR1, AEBP1, AGBL3, AGFG2, AGPS, AHNAK, AIG1, AK5, AK8, AKAP1, AKAP7, AKR1B1, AKR1C1, AKT3, ALDH18A1, ALDH1A1, ALDH1A3, ALDH1L2, ALDH2, ALDH3A2, ALDH3B1, ALDH6A1, ALG14, ALPK1, ALPK2, ALYREF, AMDHD2, AMIGO1, AMIGO2, AMMECR1L, AMOT, AMT, AMY2B, AMZ1, ANAPC15, ANK1, ANKEF1, ANKH, ANKHD1-EIF4EBP3, ANKLE2, ANKRD1, ANKRD11, ANKRD13B, ANKRD29, ANKRD33B, ANKRD52, ANKS6, ANO6, ANXA5, AOX1, AP2M1, AP4B1, AP4E1, APAF1, APBB2, APCDD1L, APOBEC3C, APOE, APOL3, ARCN1, AREG, AREL1, ARF1, ARF4, ARFGAP1, ARFGAP3, ARHGAP28, ARHGAP29, ARHGAP31, ARHGAP32, ARHGAP6, ARHGEF26, ARHGEF3, ARK2N, ARL4D, ARL5A, ARPC5, ARRB2, ARRDC3, ARSI, AS3MT, ASB13, ASCC2, ASL, ASPHD2, ATF3, ATG13, ATG2A, ATOSB, ATP10A, ATP13A2, ATP13A3, ATP2A2, ATP6V1G1, ATP8A1, ATPAF1, ATXN1, AUH, AVPI1, B3GALT6, B4GALT3, B4GALT7, B4GAT1, BACC1, BAIAP2L1, BASP1, BBOF1, BBS1, BBS2, BCAM, BCAP29, BCAT1, BCHE, BCL2, BCOR, BET1, BET1L, BGN, BHLHE40, BIN1, BIVM, BLOC1S2, BLOC1S3, BLZF1, BMP1, BMP4, BMP6, BMPER, BMS1, BOLA2B, BORCS7, BPGM, BPNT2, BTBD19, BTD, BTN3A2, C11orf24, C11orf96, C12orf57, C17orf107, C1QTNF3, C1R, C1RL, C1orf122, C1orf198, C2, C2CD5, C3orf52, C3orf62, C6orf62, C8orf58, C8orf88, CA11, CA12, CALCRL, CALD1, CALHM5, CALR, CALU, CAMK1D, CAMK2D, CAMKMT, CAP2, CAPN3, CAPZB, CARD16, CARD6, CARHSP1, CASP1, CASP10, CASP4, CASS4, CAT, CAV1, CBFB, CBX4, CBX7, CCDC14, CCDC144A, CCDC167, CCDC169, CCDC30, CCDC69, CCDC71L, CCDC80, CCDC85C, CCDC9, CCDC9B, CCIN, CCN2, CCPG1, CCZ1, CDC14B, CDC42EP3, CDC42EP4, CDC42SE1, CDH11, CDH2, CDK14, CDK20, CDK2AP1, CDK2AP2, CDK6, CDKN1C, CDKN2A, CDKN2B, CDR2L, CDYL2, CEBPG, CELF2, CENPN, CEP250, CEP68, CEP70, CERCAM, CERS4, CFAP69, CFAP70, CFB, CFL1, CGNL1, CHAC1, CHIC2, CHPF, CHPF2, CHST6, CHSY1, CHSY3, CILP, CISH, CITED2, CKAP4, CKLF, CLBA1, CLDN11, CLIC3, CLMB, CLPB, CLTCL1, CLYBL, CMBL, CMYA5, CNKSR3, CNN1, CNN2, CNPY2, CNTNAP1, COG3, COG6, COL10A1, COL11A1, COL14A1, COL16A1, COL1A1, COL1A2, COL4A1, COL4A2, COL4A6, COL5A1, COL5A2, COL7A1, COPB1, COPG1, COPZ2, COQ8A, COX15, CPA4, CPED1, CRAT, CREB3, CREB3L2, CRELD2, CRIP2, CRLF1, CRYL1, CSGALNACT2, CSRNP1, CTDSPL, CTHRC1, CTSO, CXCL16, CXXC5, CYB561D2, CYB5A, CYB5D2, CYP27A1, CYP2U1, D2HGDH, DACT1, DACT3, DAD1, DAPK1, DAPK3, DBP, DCBLD1, DCLK2, DCXR, DDA1, DDIT4, DENND1A, DENND2A, DENND3, DENND4C, DENND6B, DEPTOR, DERL1, DERL2, DGCR8, DGKI, DHX58, DIP2B, DIRAS3, DIS3L, DLC1, DMKN, DNAH1, DNAH7, DNAJB11, DNAJB4, DNAJB5, DNAJB9, DNAJC10, DNAJC12, DNAJC24, DNAJC3, DNAL1, DNALI1, DNLZ, DOCK10, DOCK11, DOCK2, DORIP1, DPP4, DPY19L1, DPYD, DPYSL3, DSE, DSP, DSTN, DTNB, DTNBP1, DTX3L, DUSP1, DUSP12, DYNC1LI2, DYNC2LI1, DYNLT3, DYRK2, DZIP1L, DZIP3, E2F7, ECE2, ECH1, ECHDC2, ECI2, EDEM1, EDEM3, EDIL3, EDN1, EFHB, EFR3B, EIF2AK3, EIF4E2, EIF4E3, EIF4EBP1, ELAPOR1, ELL3, EMP1, ENAH, ENG, ENTPD7, EOGT, EOLA2, EPB41L5, EPHB2, EPHB6, EPHX2, EPSTI1, ERCC8, ERLEC1, ERMP1, ETV5, ETV6, EVA1C, EVL, EXD3, EXT2, EZH1, F3, FADS1, FAH, FAM110B, FAM111A, FAM114A1, FAM117A, FAM131A, FAM149A, FAM168A, FAM177A1, FAM20A, FAP, FAXDC2, FBLIM1, FBN1, FBXL14, FBXO32, FBXO45, FBXO6, FCF1, FERMT2, FGF1, FGF11, FGFRL1, FGGY, FGL2, FHIT, FHL1, FHL3, FIBCD1, FILIP1L, FKBP10, FKBP11, FKBP14, FLCN, FLNA, FLNC, FLOT2, FLVCR2, FMNL3, FMO5, FN3KRP, FNDC3B, FOXC2, FOXD1, FOXK1, FOXP1, FOXP4, FOXRED2, FOXS1, FRMPD4, FSTL1, FSTL3, FTSJ1, FURIN, FUT4, FUZ, FYCO1, FZD4, FZD5, FZD8, GADD45B, GALM, GALNT10, GALNT12, GALNT2, GAS1, GAS2L3, GBP1, GBP2, GDF5, GDF6, GDI1, GFPT1, GFUS, GGCX, GGT7, GLI1, GLI2, GLIPR1, GLIPR2, GLRX, GLT8D2, GLUD2, GMIP, GMPPA, GMPPB, GMPR, GNAS, GNB4, GNG5, GNPDA1, GNPNAT1, GNS, GOLGA2, GOLGA3, GOLGA5, GOLIM4, GOLT1B, GOPC, GORASP2, GOSR2, GPNMB, GPR157, GPR180, GPRC5A, GPRC5B, GPT2, GPX3, GPX7, GRB10, GRIA3, GSAP, GSTK1, GSTM4, GUCY1B1, GULP1, GXYLT2, GYPC, GZF1, H3-3B, H6PD, HAAO, HAGHL, HAPSTR1, HBEGF, HCFC1R1, HDAC10, HDGFL3, HDLBP, HECTD2, HERC5, HERC6, HERPUD1, HES1, HES6, HEXD, HHEX, HIC1, HIP1, HIVEP1, HMCES, HMGB2, HMGCL, HMGN3, HMGXB3, HNRNPAB, HOOK3, HOXB3, HPS3, HRAS, HS1BP3, HS3ST3A1, HS6ST1, HSBP1L1, HSDL2, HSP90B1, HSPA13, HSPA5, HSPB1, HYKK, HYOU1, ICA1L, IDUA, IER3, IFFO2, IFI16, IFIH1, IFIT1, IFIT2, IFIT3, IFITM1, IFITM10, IFT140, IFT20, IFT38, IGF2BP1, IGFBP3, IGFBP4, IKBIP, IKBKB, IKZF2, IL11, IL18BP, IL21R, IL4R, IL6, IL6R, IMPA2, IMPDH1, INHBA, INPP1, INPPL1, INTS6, IQCC, IQCJ-SCHIP1, IQCK, IQUB, IRAK1BP1, IRAK3, IRF2, ISCU, ISYNA1, ITGA1, ITGA11, ITGA5, ITGAE, ITGAV, ITGB1, ITGB3, ITGB5, ITGB8, ITIH5, ITPRIPL1, ITPRIPL2, IVNS1ABP, JADE2, JMJD6, JMJD7-PLA2G4B, JUNB, KANK4, KAT2B, KATNAL1, KATNAL2, KAZN, KBTBD3, KCNAB2, KCNB1, KCNK6, KCTD11, KCTD15, KCTD3, KCTD5, KDELR2, KDELR3, KDM7A, KIAA1671, KIF26B, KIF5B, KITLG, KLC1, KLF10, KLF15, KLF7, KLHL13, KLHL17, KLHL21, KLHL28, KLHL36, KLHL4, KRT19, KRT7, LACC1, LAMA3, LAMA4, LAMA5, LANCL1, LAPTM4A, LBH, LCAT, LCNL1, LDLRAD4, LEMD3, LEPR, LEPROTL1, LETM2, LETMD1, LGALS3, LGMN, LIF, LIG3, LIMK1, LIMK2, LIN7B, LIPC, LIPG, LMAN1, LMCD1, LMO4, LOX, LOXL2, LPIN1, LPIN3, LRP11, LRRC20, LRRC56, LRRC59, LRRC8A, LRRCC1, LRRK2, LSAMP, LSM11, LTBP1, LTBP2, LY6E, LY75, LY75-CD302, LYRM9, MACROD1, MAGED4, MAGEH1, MAGI2, MAGOHB, MAGT1, MAMDC2, MANF, MANSC1, MAOA, MAP2K6, MAP3K1, MAP3K10, MAP3K12, MAP3K2, MAP3K5, MAP7D1, MAP7D3, MAPKAPK3, MAPRE2, MARCHF9, MATN3, MBNL3, MBOAT1, MBP, MCCC1, MCM2, MCTP1, MCUB, MDFI, MED8, METTL4, MEX3B, MEX3C, MFAP2, MFAP3, MFAP3L, MFHAS1, MFSD1, MFSD12, MGST1, MGST3, MIDEAS, MILR1, MINAR1, MINDY1, MITF, MLLT11, MLLT6, MLXIP, MLYCD, MME, MMP15, MOCS1, MOGS, MON1A, MORF4L2, MPHOSPH10, MPP1, MRC2, MRPL17, MRPL34, MRPL52, MRTFA, MSC, MSH5, MSI2, MSN, MSRB3, MST1, MSTO1, MT1E, MTARC1, MTARC2, MTCH1, MTERF2, MTHFD1L, MTHFD2, MTHFR, MTMR9, MTUS1, MX1, MXRA5, MYADM, MYCBP, MYDGF, MYH9, MYL6, MYL9, MYO15B, MYO18A, MYO9B, MYORG, N4BP2L1, N4BP3, NABP1, NAGK, NAP1L3, NAPEPLD, NAPRT, NBEA, NCS1, NDEL1, NDST1, NEDD4L, NEDD9, NEGR1, NEIL1, NEK7, NEK8, NEMP2, NEO1, NFE2L3, NFIB, NHSL1, NID2, NIPSNAP3A, NLGN1, NME2, NME5, NMRAL1, NNT, NOCT, NOL4L, NOMO2, NOTCH1, NOVA1, NOX4, NPEPPS, NPTN, NR1H3, NR2F2, NRBF2, NRIP1, NRIP3, NT5DC2, NT5DC3, NTHL1, NTM, NUAK1, NUCB2, NUDT14, NUS1, NXPH4, OBSCN, OLFM2, OMA1, ORMDL3, OSBP2, OSBPL9, OSR1, OST4, OSTC, P3H1, P3H4, P4HA1, P4HA2, P4HA3, P4HB, PAIP2B, PALLD, PANK1, PANX1, PAPLN, PAQR5, PARD3, PARP10, PARP14, PARP4, PARP9, PATJ, PCCA, PCK2, PCYT2, PDE1A, PDE3B, PDE7B, PDGFA, PDIA3, PDIA4, PDIA5, PDIA6, PDK4, PDLIM3, PDLIM4, PDLIM5, PDLIM7, PDP2, PDXDC1, PDZD2, PDZD8, PEA15, PECR, PEDS1, PEG10, PELO, PEX11A, PEX13, PFDN2, PFKM, PFKP, PGAM1, PGAP2, PGBD1, PGBD5, PGK1, PGM2L1, PGM3, PGPEP1, PGRMC2, PHLDA1, PHLDA2, PHLDB1, PHLPP1, PHTF2, PHYHD1, PICALM, PIK3C2B, PIK3R1, PIM2, PIM3, PIR, PITRM1, PITX2, PKN3, PLAAT4, PLAGL1, PLAUR, PLCB1, PLCB3, PLCD4, PLD1, PLEK2, PLEKHA4, PLEKHA5, PLEKHA6, PLEKHG3, PLEKHG4, PLEKHM3, PLIN2, PLK3, PLOD1, PLOD2, PLOD3, PLP2, PLPP2, PLPP3, PLPPR2, PLS3, PLXDC2, PLXNA3, PLXNB1, PLXNB2, PLXNC1, PM20D2, PMEPA1, PNP, PNPLA4, PODNL1, POFUT1, POFUT2, POLN, POLR3D, POR, PPCS, PPFIA1, PPFIBP2, PPIB, PPL, PPP1R13L, PPP1R14B, PPP1R2, PRADC1, PRAF2, PRAG1, PRDX1, PRDX4, PRELID3A, PREX1, PRKAB2, PRKAR1B, PRKAR2B, PRKCA, PRKN, PROS1, PRPS1, PRR5, PRR5L, PRRC1, PRXL2A, PSMA1, PSMB1, PSMB8, PSMB9, PSMC1, PSMC3, PSMD1, PSMD11, PSMD14, PSMD2, PTBP3, PTGDS, PTGER2, PTGR1, PTGR2, PTGS2, PTK2B, PTK7, PTMS, PTP4A3, PTPRE, PTPRN, PURG, PXDC1, PXDN, PYCR1, QPCT, RAB11FIP4, RAB1A, RAB27B, RAB29, RAB32, RAB38, RAB3IL1, RAB40B, RAB7B, RAB8B, RAB9A, RAB9B, RABAC1, RAD9A, RAI14, RALGAPA2, RALGPS1, RAPGEF3, RBM24, RBM43, RBM47, RCAN2, RCBTB1, RCCD1, RCL1, RCN3, RDH5, REC8, REEP4, RERE, RESF1, REST, REXO2, RFLNB, RGN, RGPD6, RIC1, RILP, RIN1, RINT1, RIPOR3, RNASEH1, RNF121, RNF125, RNF130, RNF19B, RNF213, RNF215, RNLS, RNPC3, ROS1, RP9, RPGR, RPN1, RPN2, RPS6KA5, RPS6KC1, RRAD, RRBP1, RSPH3, RSU1, RTCA, RTEL1, RTKN2, RTP4, RUFY3, RUNX1, S100A11, S1PR1, SAMD11, SAMHD1, SASH1, SAV1, SCAI, SCD, SCD5, SCML2, SCN1B, SCNN1D, SCX, SCYL1, SDC1, SDC2, SDC4, SDE2, SDF2L1, SDHA, SDK1, SEC11C, SEC13, SEC14L2, SEC23A, SEC24A, SEC24D, SEC31A, SEC61A1, SEC61B, SEC61G, SECTM1, SEL1L, SELENOF, SELENOK, SELENOM, SELENOP, SELENOS, SEMA3A, SEMA3B, SEMA4A, SEMA4D, SEMA4G, SEMA6D, SEMA7A, SENP5, SENP8, SERP1, SERPINE1, SERPINE2, SERPING1, SERPINH1, SERTAD1, SERTAD3, SESTD1, SETDB2, SGPL1, SGSH, SH3D19, SH3GLB2, SH3PXD2A, SHANK2, SHISA3, SHMT1, SHMT2, SHROOM4, SIAE, SIAH2, SIK1, SIRPA, SIX1, SKIL, SLC10A3, SLC10A7, SLC12A4, SLC12A6, SLC12A7, SLC13A3, SLC16A14, SLC16A3, SLC16A5, SLC17A9, SLC18B1, SLC19A2, SLC22A17, SLC22A5, SLC25A27, SLC25A29, SLC25A30, SLC25A35, SLC25A40, SLC26A11, SLC26A2, SLC27A3, SLC27A5, SLC2A1, SLC2A13, SLC2A9, SLC30A7, SLC33A1, SLC35B1, SLC35E1, SLC37A1, SLC38A5, SLC38A6, SLC39A14, SLC39A8, SLC43A3, SLC45A1, SLC46A3, SLC4A2, SLC4A7, SLC52A2, SLC67A1, SLC6A6, SLC6A9, SLC7A2, SLC7A6, SMAD3, SMAD7, SMC5, SMCO4, SMIM10, SMIM10L1, SMIM13, SMIM3, SMURF1, SNAI1, SNAP23, SNF8, SNRPB, SNTB1, SNX2, SNX25, SNX29, SOD2, SOD3, SORCS2, SOS2, SP110, SPARC, SPATA13, SPATA20, SPECC1, SPHK1, SPOCD1, SPOCK1, SPR, SPRY1, SPSB1, SPTLC3, SQLE, SQOR, SRA1, SRGAP3, SRPRA, SRPRB, SRRD, SS18, SSBP2, SSH2, SSH3, SSR1, SSR2, SSR4, ST3GAL2, STAM2, STAMBPL1, STARD4, STAT5A, STK32B, STK38L, STOM, STRBP, STT3A, STT3B, STX3, SULT1A1, SUN2, SUOX, SURF4, SUSD6, SWI5, SYNE1, SYNE2, SYNJ2, SYTL3, SYTL5, SYVN1, TAGLN, TALDO1, TANC1, TARS1, TAX1BP3, TBC1D10A, TBC1D5, TBC1D8, TBL1X, TBL2, TBPL1, TBX18, TCEA3, TCN2, TDG, TDRP, TENM3, TENT5A, TES, TET2, TET3, TFDP2, TFG, TFPI, TG, TGFB1, TGFB1I1, TGFB2, TGFBI, TGFBR1, TGFBR2, TGFBR3, THBS1, THEM6, THNSL2, THRB, THSD1, THSD7A, TIGD2, TIMP1, TJP2, TLE1, TLR3, TM4SF1, TM7SF2, TM9SF2, TM9SF3, TMC7, TMCO4, TMCO6, TMED10, TMED2, TMED3, TMED7, TMED9, TMEM106A, TMEM116, TMEM140, TMEM143, TMEM144, TMEM165, TMEM167A, TMEM181, TMEM192, TMEM208, TMEM214, TMEM263, TMEM268, TMEM37, TMEM38A, TMEM39A, TMEM41B, TMEM53, TMEM65, TMEM86A, TMEM8B, TMF1, TMT1A, TMTC1, TMTC2, TNC, TNFAIP2, TNFAIP6, TNFRSF10D, TNFRSF12A, TNFRSF14, TNFSF10, TNS1, TOB1, TOP1MT, TOP6BL, TPM1, TPM2, TPM4, TRAPPC10, TRAPPC6A, TRAPPC9, TRIB1, TRIM14, TRIM22, TRIM25, TRIM38, TRIM45, TRIM69, TRIO, TRIP6, TRNP1, TRPC4AP, TSPAN13, TSPAN2, TSPAN4, TTC12, TTC28, TTC3, TTC39B, TTC39C, TUB, TUBB3, TUBB6, TUFT1, TUT7, TXNDC16, TXNDC5, TXNIP, TXNRD1, TYSND1, UAP1, UBA6, UBA7, UBE2F, UBE2J1, UBE2L6, UBE2S, UBL3, UBP1, UBXN11, UCN2, UFD1, UFM1, UGDH, UGGT1, UGGT2, UGP2, ULBP2, UNC5B, UNKL, USP46, USPL1, UTRN, VASN, VASP, VCAM1, VCP, VDR, VEGFA, VKORC1, VMP1, VOPP1, VPS13C, VSIR, VWA1, VWA5A, VWA8, WASHC2C, WDFY3, WDR27, WDR31, WDR41, WHAMM, WHRN, WIPI1, WNT2B, WNT5A, WNT5B, WNT9A, WSB2, XBP1, XIAP, XPA, XPC, XPNPEP1, XPOT, XRCC4, XYLT1, YIF1A, YIF1B, YIPF2, YIPF5, YKT6, YRDC, ZBED3, ZBED4, ZC3H12A, ZDHHC16, ZDHHC18, ZDHHC23, ZEB1, ZFAND2A, ZFHX4, ZFP36L2, ZFP69B, ZFPM2, ZNF138, ZNF275, ZNF281, ZNF33B, ZNF35, ZNF362, ZNF365, ZNF396, ZNF443, ZNF493, ZNF507, ZNF546, ZNF589, ZNF610, ZNF678, ZNF699, ZNF70, ZNF799, ZNF805, ZNF827, ZNF83, ZNF841, ZNF883, ZSWIM4, ZYX
Column: mmc2.xlsx-Table_S1C-Unnamed_1

Genes (102): ACAD10, ACAD11, ACAD8, ACAD9, ACADL, ACADM, ACADS, ACADSB, ACADVL, ACOX1, ACOX2, ACSL1, ACSL3, ACSL4, ACSL5, ACSL6, ACSM1, ACSM3, ACSM5, CCL2, COL10A1, COL11A1, COL12A1, COL13A1, COL14A1, COL15A1, COL16A1, COL17A1, COL18A1, COL19A1, COL1A1, COL1A2, COL20A1, COL21A1, COL22A1, COL23A1, COL24A1, COL25A1, COL26A1, COL27A1, COL28A1, COL2A1, COL3A1, COL4A1, COL4A2, COL4A3, COL4A4, COL4A5, COL4A6, COL5A1, COL5A2, COL5A3, COL6A1, COL6A2, COL6A3, COL6A5, COL6A6, COL7A1, COL8A1, COL8A2, COL9A1, COL9A2, COL9A3, CPT1A, CPT1B, CPT1C, CPT2, CXCL1, ECH1, ECHDC1, ECHDC2, ECHDC3, ECHS1, ECI1, ECI2, EHHADH, HADH, HADHA, HADHB, HSD17B4, IFNGR1, IL17D, IL18, IL1B, IL1R1, IL33, IL6, IRF1, JAK1, NLRP3, PPARA, PPARD, PPARG, PPARGC1A, PPARGC1B, STAT3, TLR4, TNF, TNFRSF12A, TNFRSF14, TNFRSF1B, TNFSF12
Column: mmc2.xlsx-Table_S1E-Supplement_Table_S1E_List_of_fatty_acid_beta-oxidation_genes_collagen_isoforms_and_selected_inflammation_genes_in_all_four_primary_cell_types; mmc2.xlsx-Table_S1E-Unnamed_1

Paper: PMC7659620
